Gene lists read by software from the paper's tables and supplementary files (Rummagene). Names were converted to human gene symbols, whatever the organism studied; row order is not kept.

Genes (5): MTRR SLC19A1 MTHFR MTR MTHFD1
Column: v1.xml-Table_4-GENE

Paper: PMC3744066
